Paper: PMC4240577
Source: Rummagene, which extracts columns of genes from supplementary tables. Genes are given as human symbols even where the study used another organism, and not in the table's order.

Column: pone.0112835.s001.doc-3-Gene_Symbol
Caption: Accession numbers of these proteins are given in Table 2, while Table S2 in **File S1**  Supporting Tables. Supplementary Table S1: exercise effect for proteins in the MRM dataset; Supplementary Table S2: peptide sequences for protein MRM measurements; Supplementary Table S3: exercise effect for proteins identified from iTRAQ experiments; Supplementary Table S4: VLCD effect for proteins identified from iTRAQ experiments; Supplementary Table S5: peptide mapping iTRAQ experiments.(DOC)  Click here for additional data file
Genes (475): C4BPB, QSOX1, CTSZ, A1BG, ERAP2, ADA2, B4GALT1, C8B, MCAM, ALB, ZC3H12A, C5, C1QC, KRT9, EXT1, RNASE2, PPIA, PROC, TIMP2, HABP2, IL6ST, REG1A, ATAT1, FGA, CALR, JCHAIN, CDH5, AFM, IGFBP7, FLNB, UNG, DSG2, PFN1, OLFM1, S100A9, SNED1, APOF, PEPD, MKI67, APCS, PTPA, NRP2, CPQ, LAMP1, HSPG2, MYL3, LSG1, VCL, SELENBP1, APOC3, NOTCH3, IGF1, PRDX6, EXT2, CPB2, SEC31B, RPS27A, PON1, FUCA1, FAH, RENBP, OIT3, MRC2, ENO1, MGP, SIGLEC5, MB, MPO, LMAN2, CNTN1, CFD, PSMB2, PKM, CSF1R, ESAM, FCRL5, CRP, LTBP2, H6PD, GGH, GLRX, VASN, SERPING1, FLNA, LTBP4, LTF, LGALS3BP, SERPINA1, DPEP2, PLEK, CST6, OGN, RBP4, C4BPA, SERPINA11, CWC25, AOC3, CLEC3B, CDC73, CNDP1, EXTL2, ENPP2, MSN, F5, A2M, GM2A, GSS, CILP, PCSK9, ANG, VWF, HEXB, ALDOA, PTPRU, CTSC, SERPINA7, BLVRB, F9, CHI3L1, PVR, SERPINA5, CTSD, CCL16, COMP, PRAP1, IL1RAP, P4HB, PRG4, CHGA, APOA1, IGFBP2, LBP, LCN2, PLTP, LEP, F13B, S100A6, ACTN1, NEO1, TLN1, TXN, TNFRSF18, APOL1, LAMP2, IGFALS, PRG2, ENG, CFI, CPM, GSTO1, PSMC3IP, SPARC, SCGB1A1, FUCA2, S100A8, C8G, DAG1, HP, TREH, PGLYRP2, GHR, DPP4, MKRN2, PRCP, TGFBI, SRPRB, MYOC, TNC, F10, IGFBP3, ADGRG6, ACTBL2, LILRA1, FETUB, PI16, GSR, APOE, ATRN, SERPINC1, LYZ, ASTN1, TKT, MAN1A1, RTN4, CRTAC1, TCN2, SCN2A, COL1A1, CD93, C3, TPM1, F11, ZG16, FCGR2A, ISLR, ALPL, ROBO4, LYVE1, CPN1, TNXB, IGF2R, HBD, CFP, BCHE, PRB2, AXL, PSMA6, KRT24, GAS6, F7, HPX, APOC1, KRT1, C1RL, IGFBP4, COL6A1, CLEC4M, COL6A3, MEGF8, TEK, DBH, GPLD1, FN1, YWHAZ, ICAM2, ENPEP, FAP, FGG, FTL, GAPDH, MBL2, SERPINA10, ADIPOQ, LUM, LRG1, LAMB1, LDLR, ASGR2, LCP1, GOT1, SLC22A14, THBS4, ZYX, ACE, C6, CENPE, CNTN3, CST3, MBOAT1, CD44, CFB, ECM1, HEXA, CES1, THBS1, SOD1, MST1, B3GNT6, ICAM1, LAMA2, SPINK1, AGT, ERAP1, CD14, APOA2, ART3, SERPINE1, ADAMTS13, HYOU1, B3GNT8, CRHBP, SERPINF2, AGA, CILP2, APOB, POSTN, PTPRF, LRP1, NPHS2, MMP2, PPBP, FABP4, PROZ, EPHA1, CKM, NID1, LILRB5, PZP, DSC1, COL1A2, NRP1, PTPRS, ABI3BP, NPC2, ITIH2, ALDOB, C1S, EFEMP1, CTBS, PTPRG, ALCAM, GNPTG, ROBO1, CD109, FCN3, NCAM1, AK1, LASP1, GGT5, GP5, ALDOC, APOC2, NUCB1, OAF, KRT2, SLPI, PAM, BASP1, CNTN4, ORM2, SFTPB, TAGLN2, COL18A1, BTD, ITIH4, PROS1, MASP1, RTN4RL2, LDHB, MINPP1, B2M, IGFBP1, ICOSLG, RARRES2, TF, IGF2, ITIH3, HBB, RNASE1, IDH3A, ITPKB, ACY1, NAGLU, FCGRT, MMRN1, VIL1, NEGR1, APOD, GC, CDH6, BHMT, ELF1, SPON2, PCOLCE, VNN1, LTA4H, TFRC, BPGM, CAT, ADAMTSL4, PLXNB2, TFPI, SELENOP, C8A, TLN2, ACAT1, HGFAC, PRDX1, MDH1, CP, GSN, IGFBP5, SEMA3G, AMBP, TIMP1, BST1, COL6A2, CCN5, F13A1, ADAMTSL2, FCGR3B, APOC4, YIPF3, CETP, VTN, PDIA3, AZGP1, C9, ITIH1, CD248, MMRN2, MAN2A1, SELL, FSD1L, ATF6B, PLXDC2, LPIN2, LCAT, SOD3, KLKB1, PLD4, HSD17B4, SPP1, IL1R2, PROCR, CA1, MRC1, FSTL1, SPON1, ECM2, AHSG, PTPRJ, CPD, SERPINA4, APOA4, HRG, DKK3, AMY2B, PPIB, INHBC, GPX3, HSPA5, CHL1, SHBG, SEMA4B, FBLN1, TTR, CDH2, SERPINF1, MASP2, PEBP4, KRT10, RNASE4, CDH1, CDH13, C1R, PCDH18, F2, C4A, SERPIND1, VCAM1, FAM20C, F12, CD5L, ANPEP, SAA2, FGB, FCGBP, CTTN, SAA4, SPARCL1, SERPINA6, ALDH1A1, PTGDS, CA2, GP1BA, WARS1, SMPDL3A, KNG1, ACSM3, TRA, CLU, ITGB6, TRIM41, HES6, PLG, IGFBP6, OSCAR, C7, CTSF, METRN, CLSTN1, CD163, ANGPTL3, CPN2
